Paper: PMC9777612
Gene lists read by software from the paper's tables and supplementary files (Rummagene). Names were converted to human gene symbols, whatever the organism studied; row order is not kept.

Column: genes-13-02385.nxml--GENE
Caption: responsible for transcription factor binding (TF), which indirectly affects the downstream gene expression. In **Table 2**  Effect of variants on transcription factor bindingNFKB1CTCFPrrx2MAFFTcf3RUNX1Pdx1SOX10
Genes (8): B3GNT8, COL2A1, CPZ, DSP, LRRN4CL, PDGFD, PTGDR, SLC13A4

Column: genes-13-02385.nxml--Transcription_Factor_Affected
Genes (5): CTCF, MAFF, NFKB1, RUNX1, SOX10
